Source: Rummagene, which extracts columns of genes from supplementary tables. Genes are given as human symbols even where the study used another organism, and not in the table's order.

Genes (48): GAK, CELF1, RPL14, LAIR1, KAT5, PARD6B, CLEC7A, DPM2, ASPH, TOX3, ARF6, MBOAT2, KHDRBS1, ARHGAP26, ALG13, ESR2, ASAH1, ZC3H15, KCND3, CLEC4A, OSBPL2, SERPINB1, NACA, PIKFYVE, GTF3C4, BPTF, S100B, GTF2E1, ARHGEF7, NOX1, CLCN3, PARVA, SLC25A36, MAP3K8, FGL1, RPS28, CSTF2T, SGPL1, SMARCC2, HOXA11, RUBCN, NR2C1, U2AF2, ULK1, DRD2, DMPK, CASP4, ATF2
Column: mmc1.pdf-225-RABGGTA

Genes (50): UBE2G1, YME1L1, TMSB10, PAN2, PRLR, LAPTM4B, EIF3B, ACADM, MSL2, ADAMTS2, TM9SF1, PSMA3, DLC1, AP2S1, OR11A1, HLCS, TSNAX, ERN1, DGCR6L, SP110, NEDD4L, COQ4, LRP8, RFX7, CER1, ANXA7, ZDHHC3, IRS2, PIK3CD, TCF3, GCNT3, RNASEH1, DBH, CDKN1B, FZR1, NTRK2, HUWE1, SDHC, ESYT1, BCL11A, DNAJC16, RAB11FIP2, HELZ, ABL2, TNFRSF14, EPAS1, KIF20B, RPA1, C2orf42, NUAK1
Column: mmc1.pdf-226-MED25

Genes (45): KLF12, ATP6V0E1, BTD, EEF1A1, RAMP2, CMKLR1, FLT3, PALB2, NAPA, GALC, FBXO22, ATG12, FARS2, SLC25A12, CASP7, TMA16, RPS6KA2, CORO1B, SKP1, LONRF3, ABO, KLF2, UBE2D2, HDC, AKAP10, IL13RA1, ALS2CL, SSB, LSM1, HAP1, RCAN1, ASAH1, HINT1, PI15, ZBTB1, SPTBN5, RABGAP1, HK3, ATRN, GIGYF2, GTF2A1, PKIA, PLXDC1, MED16, TCF4
Column: mmc1.pdf-227-LOC101060747_PDPK1

Genes (39): RAB2A, DAZAP2, AHCYL1, DCAF11, ATP2B3, VAPB, UBE2C, P4HTM, NISCH, SLC25A1, TAF10, POU6F2, GAD2, GCLM, PIAS3, GRHPR, RAB6B, APC, BCHE, ZNF544, MAP3K3, CSNK1A1, GNB5, KLK1, RNASE2, GPR85, DENND2A, TFF2, SH3GLB2, GGA1, COMMD4, LLPH, GPNMB, UQCRB, TNFRSF17, UBXN4, TMEM45A, NXF1, PIEZO2
Column: mmc1.pdf-228-SIM2

Genes (45): LSM14A, ZNF518A, ZBTB33, PSMB1, LTN1, CLIP3, PHF11, XPO7, CPD, UPF1, NCF4, PLCXD1, KCNE1, POLQ, BICDL1, STUB1, EPB41L2, INSRR, GC, PARVA, CENPN, PGAP4, GYG1, CCDC86, GATC, EPS15, SRP14, COBLL1, NR2C2, CAPN2, SUCO, NPAT, GALC, ERLIN1, DNASE1, PFKFB2, SYNJ1, VEGFA, ATP11A, CNPPD1, PAK2, CAPZB, HCCS, GSTM5, SKIC2
Column: mmc1.pdf-229-MTHFD2

Genes (49): EED, SLC22A13, ARIH1, FLAD1, EPB41L3, KIF18B, DCAF7, HNF4G, RFC1, MARK3, KCTD13, MTAP, SECISBP2L, PYGL, APC2, NRBP1, FAM13A, HMGA2, ETF1, SLC6A13, RNMT, CELF1, RARB, SEC61A1, ARHGEF10L, DENND2D, LAMA3, ZNF45, DMWD, ARPC2, TREH, TSN, MRPL9, COG7, NCAPH2, TCTN3, SAMSN1, SYNGR2, NFYC, CTPS1, HTR3A, TNK1, DHRS12, GRM8, RAB31, SRSF8, NCR1, VPS28, LAMA1
Column: mmc1.pdf-230-NTRK3

Genes (49): MGAT1, PIK3R1, ATP6V1H, RPE, CUX1, PARVB, LAD1, CREB3L2, NANS, GORASP2, S100G, LSS, UNC119B, GPS1, TAF6L, QKI, PI4KA, C6orf47, TMC6, COPE, RNF126, SDCBP, KRT18, MFAP3, PDIA2, CCHCR1, ANK1, VPS33B, UMOD, DAXX, PAK2, GRK6, HNRNPL, CRTAP, FBP2, ABCF2, RHOT1, TIAL1, RBM15B, CAMK2B, CUL4A, UBE2D2, CD84, TSC22D3, PSME4, KXD1, LTA, TCIM, TFPI2
Column: mmc1.pdf-231-KLHL9

Genes (45): SOCS5, CNBP, COX6A1, LMO4, ISG20L2, UTP25, TLR5, NENF, DALRD3, CEP43, PLVAP, AGPS, USP3, LPCAT3, ENSA, TBCE, SLC1A4, RBX1, RREB1, KIAA1614, CAPRIN1, HAUS7, FGFR4, ZFX, KPNB1, LMBRD1, GLYR1, GNAS, VWA1, DECR1, BTBD8, HNF4A, ASXL1, IGSF9B, NOL11, TAL1, IFI16, REL, PFAS, UBE2K, UBE4B, BID, SIGLEC6, TUBA1B, PCDH1
Column: mmc1.pdf-232-EBP

Genes (40): KARS1, HSD17B8, CHMP7, HIF1AN, EVI5, GNB1, CTDSPL, MAZ, MET, GET3, HDDC2, MMP16, LARP4B, CRTC1, EIF6, ZNF592, HOXB8, ENPP4, TMSB4X, DENND3, UBQLN3, PTMA, AKAP9, MAPK7, CA12, WDR55, RBBP9, TEX261, PAX9, HPCAL4, LILRB2, UBE2E3, EOLA1, ANGPTL2, VAMP3, HMCES, TNPO3, PICALM, PTRH2, RBM41
Column: mmc1.pdf-233-COQ9

Genes (41): ALMS1, LRRC17, SMARCA5, FLI1, CFLAR, PXN, HAX1, MAPK8IP3, PDCD6, IDS, SMPX, RNGTT, NFAT5, ISCA1, TMX4, LUC7L3, DST, PLA2R1, GLRA3, TBX5, KCNMB1, PAIP1, SKP1, GPAA1, APCS, TYW1, RBM10, NOP14, TMEM131, GNAQ, NTNG1, PDIA2, SSRP1, ZNF32, KLHDC10, TRIM2, SEC13, CLIC1, TAF1B, VAMP3, RBMS1
Column: mmc1.pdf-234-TTTY15

Genes (45): GNAO1, ELF2, SRSF6, DCP1A, COPB2, AP2A2, MSR1, PARP2, SIKE1, STK16, HSP90AB1, R3HDM4, P4HB, DVL3, RBBP4, SNAP23, NAA15, ZNF282, SRSF10, ZNF430, NPY5R, SMOX, ATXN10, FAM120A, EBI3, SOCS1, SHANK2, BRD3, SNW1, VEZF1, GGTLC1, PLCB1, ZNF419, CYP11B1, GPR107, TOR1AIP1, SPG11, BRINP3, LUM, SFT2D2, KPNA1, PCSK6, HEMK1, SLC27A3, PPM1D
Column: mmc1.pdf-235-SMC4

Genes (43): FEZ2, SH2D4A, LAMA2, SLC13A2, SATB1, CFAP410, DNAJB12, SLC14A1, IL1RAP, PLXNB1, IL1RN, YIPF1, CEACAM7, NR6A1, CHST15, ADAM17, RIPPLY3, PCIF1, NSG1, ATG4A, AGFG2, IFNA4, TM7SF3, CHEK1, MAPK9, PLA2G1B, NR3C1, ARPC3, SMG8, SRSF1, GGPS1, DNAJC9, SH2B2, HEY1, CAPZA1, S100A3, KTN1, SKIC8, ZNF215, AKAP7, ZNF337, CPTP, ARFRP1
Column: mmc1.pdf-236-TRAPPC2B_TRA_PPC2

Genes (48): RBMS2, KCNH2, CCDC9, CXCL5, YWHAZ, MTDH, ELOA2, STXBP6, TMEM242, NDUFS4, GGT5, SRF, PRDM2, ALDH3B1, VIPR2, IL17B, UPF2, SUMO1, VTI1B, HSPBAP1, AMFR, ENSA, BPHL, WDR26, FLAD1, CENPT, RALGAPB, PCDHGA3, GRHPR, SRP19, UQCR11, TRIM3, DND1, TSC1, GNPTAB, CUL7, PTPRO, MPRIP, NOTCH2, CFAP74, ATP12A, TSR2, CUEDC2, GART, IKBKB, ZNF117, CYP26A1, BNIP1
Column: mmc1.pdf-237-CR1

Genes (43): TBXA2R, PAQR3, OGFR, SIRPA, LRRC41, RASSF7, FRS2, R3HDM1, GPR137, PDSS1, MTREX, PRP4K, SLC15A2, DIABLO, LTBP4, SLC12A3, FCAR, NAAA, ZKSCAN3, TMEM230, PRKCA, ZHX3, KPNA3, USP19, ZBED4, OPA1, PCYT1B, RRAGA, PRSS22, AKAP10, GTPBP1, GAPVD1, ANP32E, AQP6, CCNE2, STAM2, DHX30, BAG6, APBA2, PITPNA, ELOA, SWAP70, SNRPD1
Column: mmc1.pdf-238-POFUT2

Genes (43): OSGEP, KCNJ5, HOXA11, LAMA4, TMPRSS11D, SGSH, TPP1, APLP2, HDHD5, RPN1, NFIB, PSMA1, HIP1R, TUBGCP4, NSG1, RAB5B, ZNF3, TSPAN31, ARHGAP45, YY1AP1, MRPL42, SP140L, ADSL, FUBP1, CHMP5, HFE, SZRD1, MTF2, PREB, COL2A1, RB1, SH3PXD2A, SSX2IP, NEURL1, MFSD1, NTAN1, ZFR, HRG, CTDSP1, KRT7, HNRNPK, ORAI3, ZBTB48
Column: mmc1.pdf-239-CDKAL1

Genes (51): DNAJC8, DNAH7, SMYD2, TMEM62, DNM2, PRDX6, GM2A, HEPH, TUBA1C, ICE1, RNH1, PHKG2, TOE1, GART, DST, EFCAB6, NGFR, RXFP3, LGALSL, RDH11, ERC1, GNMT, PES1, SMCP, ANKRD55, SLC61A1, MASP1, EPS8L2, CEACAM5, NARS2, ISCA1, TRAPPC2, TOR1B, SPATS2, PLXNA3, INSL5, OSTF1, FADS3, CACTIN, EIF3A, RANBP1, XRCC6, COLGALT1, OR7A5, SLC1A7, ULK4, RBM48, ATM, CACYBP, FGGY, UBE4B
Column: mmc1.pdf-240-PTGER3

Genes (49): CYRIA, SPDL1, VSX1, MTDH, PHYH, MMP11, DCAF7, NUP188, CACNA1F, AP1M2, COASY, CCSER2, NENF, GNG10, C1orf174, TOB2, CAPZA2, CSE1L, ATG2B, RFTN1, CBR1, TOP3A, HYAL2, DAAM2, DCLRE1C, PSMD9, PAX8, EXOC7, XRCC6, DCC, MED14, CLCN7, PAPOLA, ANKMY1, MLLT3, MYF5, COL6A1, PLAAT3, MEA1, SLCO2B1, PEX16, SMAD2, FAM13A, ZMYND11, GNL2, PLEKHA4, COPS8, DMXL2, ZNF200
Column: mmc1.pdf-241-CPSF6

Genes (41): ACOT7, ANK3, SFPQ, MEOX1, PIGR, MTF2, RHO, JAK3, KRT7, KCNQ1, LRRN2, MUC16, TCEA2, AAR2, HOXB3, UBE3C, LDLRAD4, NDUFS6, KCNJ8, GADD45B, SNAPC1, LIMCH1, FA2H, NDC1, ELN, ADNP, UAP1L1, TSR3, H2BC5, CYBA, RABGAP1L, PAIP1, TUBA4B, ATG5, QTGAL, BLTP1, CAPZB, MFNG, DISC1, NR3C1, PLEKHB2
Column: mmc1.pdf-242-C15orf39

Genes (50): WDR59, DDB2, RGS4, GRAMD4, GGA2, SCCPDH, EP300, RO60, BAG1, ZNF227, WDR3, RRM1, ELMO2, BCAN, GUCA2B, BAZ2B, ZNF629, HTN3, PUS3, TFB1M, GP2, SKIL, PEX5, BLTP2, RIPOR1, LRRFIP2, NOX3, ANO1, PPIL6, GRHL2, DBT, PRIM1, IDE, LPCAT4, GLIPR1, CYP2B6, LONP1, KHK, BMP6, UBE2D3, KLF6, MTHFR, ANP32A, AVIL, PCDHB1, RCE1, RBMXL2, RHOBTB3, NADK, SLC7A6
Column: mmc1.pdf-243-PTP4A3

Genes (41): RUNDC3A, SKP2, ALX4, CRK, WBP4, MPC2, HBS1L, KAT2B, XPO6, COA4, ASMTL, EMP2, SWAP70, TRIM24, KHSRP, LDAF1, CR1, MGAT2, SPTLC1, THNSL2, ANKFY1, CTNS, MOSPD2, KYNU, NDRG4, KDM6B, SMPD1, NFX1, CLK4, GAS7, TM9SF4, SH2B3, ECD, ZC3H14, SLC7A8, VDAC3, COX10, NOC2L, EPB41L3, DDX3Y, SLC17A3
Column: mmc1.pdf-244-SOBP

Genes (47): PRPF8, DYNLT3, DDX52, GTPBP3, GNAS, IL1R1, LCN1, ACVR2A, TRAM2, IKBKG, MTR, FBXO7, SUGP2, HLA-DQB1, PTP4A3, KDM4B, OAZ1, HESX1, FYN, RUNX2, C11orf68, TNIP2, ADRA1A, SLC38A7, APOA2, TFAP2C, PBX1, RESF1, ENPP1, ATP5F1D, CALML4, KCNA2, ZNF675, CCDC51, TBX6, RBMS1, PICALM, DENR, HOXD9, FGG, POGZ, SHH, RUVBL2, RXRB, ARHGEF7, G6PC2, SLC41A3
Column: mmc1.pdf-245-HCG8_ZNRD1A_SP

Genes (43): SLC3A1, CAPN7, PARP2, GCFC2, ITSN2, TTLL5, ERCC8, XRCC5, TCF7L2, LDAH, MAPK1IP1L, RAB5A, TMUB2, SKIC8, SYNCRIP, B4GALT5, SLC48A1, RETREG2, TMEM39B, KCNQ2, MAU2, EPHA5, CCNC, TBL1X, KLF1, ASL, GABRA3, LAIR1, LGALS9, EFNB3, ANXA2, ARK2N, IL1RN, LEP, POLR2L, STAU1, LYRM1, SRPK1, CNOT2, ARMC6, SAP30BP, COPZ1, RP2
Column: mmc1.pdf-246-TEX264

Genes (41): CTNNA3, MYO1F, TSR3, VPS37A, COX15, MPZL1, PGAP3, HERC6, TM4SF5, CAMSAP2, GALNT11, CPS1, KHDC4, AGPAT3, DSTN, DAPP1, TRAF3, DPYSL3, CACNA1H, ANAPC10, COL5A1, LARP7, ASF1B, AHI1, ARPC2, MPZL2, AGK, TMEM127, SON, IGFBP3, ECSIT, MAP3K2, PTPRA, PLCB4, SMPD3, LAMA5, SUB1, SMARCA1, CMPK1, ANAPC5, PPP1R26
Column: mmc1.pdf-247-CPM

Genes (46): RPA3, RGS10, URI1, GNAS, DNPEP, LYPD1, KHDRBS1, KLF11, CCDC87, CCDC47, RANBP2, PUM3, CIDEC, CLTA, GNAQ, LAMTOR2, RSRP1, SUPT4H1, ISG20L2, TMEM63A, TSPAN2, MTMR9, ILF3, RYK, ZRSR2, SNX27, DOCK6, ATP6V1B2, LUC7L3, CAPZA2, MLH3, G3BP2, IFT52, PLPPR4, CHIC2, NR3C1, RABEP2, SYPL1, STMN4, DNAAF5, FSTL3, SPACA9, UNC45A, APOM, SAMD4B, SSX2IP
Column: mmc1.pdf-248-DCAF15

Genes (50): CES2, MYL10, SGK2, SLC22A5, PSAT1, HIPK2, CSNK1D, KDM3B, CFLAR, TPGS2, SOX15, NAB1, EAF2, PSMD2, ELL2, EPRS1, DENND4B, RO60, ACRV1, PSME1, STRN, CRMP1, CYP2B6, PTGFR, RAB14, TOGARAM1, NMI, OPRM1, ITPRID2, RGS6, SEPHS1, FCER1G, MCM3AP, SLC27A6, STX16, TSPAN8, LDHB, WDR45, KMT2A, RPN2, PRKCE, TGM5, JRK, RBM8A, USP22, MMP11, WDR37, DAZAP1, POFUT2, NFATC4
Column: mmc1.pdf-249-ADSS

Genes (45): CD93, SNX16, PPP2R1B, HNRNPH3, PDZK1, PKP4, MTCH1, AFF1, ATP6V0E1, EHBP1L1, MSL1, ZSCAN18, C2CD3, SLC35E1, FCAR, BCL2L13, C14orf132, CHSY1, IFT25, CHODL, PPP5C, VAMP3, POLRMT, AP3M2, RPAIN, KDSR, UBA5, YWHAZ, PGM3, ADAP2, SYNCRIP, PLEC, IGFLR1, MDH1, FNBP1, MED13, MAPK1, KANK1, ADRA2C, ARPC1A, OGFRL1, SREK1, TYRO3, AGPAT2, ATG5
Column: mmc1.pdf-250-PEX19

Genes (42): MAN1C1, TRIM27, EWSR1, MAP2K2, ADAMTS2, DEF8, PRKCD, MZB1, MRPL57, PIP, DSCC1, BTN1A1, CPSF4, METTL3, RAPSN, SRGN, FBN2, RBM12B, ARMC8, RAB1A, APBB2, PRL, SAMD4A, STX10, CYP4F11, ALMS1, DNAJC16, PYGO1, TRIM2, HNRNPA3, IGFBP5, FRZB, FTSJ3, RUFY1, COX6C, DNAAF1, CDC34, ARMCX4, B3GAT3, TRPM2, NT5C, CYB5R4
Column: mmc1.pdf-251-GJA9-_MYCBP_GJA9_MYCBP

Genes (35): PEG3, ACO2, CIZ1, ADI1, SLC24A1, CRYGA, ZNF586, ARL4A, ITM2B, ATG13, GM2A, IPO9, PRRC2C, PPP4R4, SEC11A, IRAG2, SV2C, SMARCA4, ZMYM3, PCMT1, PITPNA, SPN, PBXIP1, AIF1, MRPL9, DOP1B, SMARCA2, SAMM50, SLC25A38, RPLP2, C1orf159, SMCO4, MAPKAPK2, TFCP2, UBE2E1
Column: mmc1.pdf-252-TBC1D9B

Genes (46): SLC7A7, MFN2, AASDHPPT, USP4, MICALL1, SLC25A46, AKR7A2, ZNF148, DDR2, MRPL18, GOSR1, KAT7, NF1, FN3KRP, ZNF221, FANCC, RPAP1, GCN1, KCNMB4, SKAP2, STAC, CIAO1, CD52, DOLK, CEBPB, TMEM186, PRDM10, CLUH, GH2, EIF3A, ARNT, MAP3K12, ST6GALNAC4, DNAAF2, PIK3R3, TARP, TMED3, RXRB, SIRT2, NFATC4, SLC39A14, ENOSF1, ADGRG3, TXNDC15, PSEN1, TP63
Column: mmc1.pdf-254-SLC7A4

Genes (40): MON2, NAAA, CPT1A, GOT1, NFE2L1, C8A, TNPO2, B3GALT5, SUSD6, ZBTB11, OXSR1, PDCD11, ALPK1, AP3B1, ZNF821, MAD2L1BP, HDGFL3, ADGRA2, IL2, PEX16, GLUL, SCPEP1, MORF4L2, HEMK2, CHN2, SRPK1, ARL2, FGF6, PLPBP, SF3B1, SMARCA5, PPP6C, TNNI1, WWOX, CASP1, STXBP5L, ARIH1, SLC6A6, NBN, ZNF783
Column: mmc1.pdf-255-TLE6

Genes (47): TIMP3, PRPF40A, RAB8A, CDC42EP4, MED13, BUB3, TP63, ORC3, TULP4, MBD3, SRSF4, TTI2, UBC, IDE, CDK16, ARL2BP, PSAP, EDAR, TRPM8, FOLR3, PIAS2, VPS41, PPP2R5C, GAPVD1, TRIM44, NDUFA1, CELF2, BCL7B, PLCE1, NKRF, DPYSL4, BRD4, HMGCL, RAB2A, OGT, THADA, DCLK2, TMEM268, U2SURP, SPRR3, DMTF1, LSM12, RBBP6, IL22, SERTAD2, UBB, COL10A1
Column: mmc1.pdf-256-KLK2

Genes (47): NFATC3, SF3B1, ZSCAN12, SNX3, PPP2R1B, PSIP1, POFUT2, EIF5B, PTPN14, ANKS1A, IGHMBP2, GPR37L1, TBC1D13, RIN3, BAZ2A, HSP90AA1, SLC4A7, GRK2, TASOR2, CBLL1, SLC4A4, PDE8A, ADAM18, CDC42EP4, AKAP3, C14orf93, USF2, GAK, KLHL35, SRR, ANXA4, ACTR3, QKI, RNF103, WWOX, TAOK2, SPEN, LILRA4, CABIN1, BMP8B, STRAP, KCNK15, TENT5C, RTF1, THOC7, LSM14A, SPATA7
Column: mmc1.pdf-257-SCARB2

Genes (48): EPCIP, RHBDD3, TFEC, CTBS, CAVIN3, RAB6B, WIPI1, STC2, NR2F6, PRRC2A, RPN2, MAGEC3, YIPF5, DPP8, ADAMTSL3, TPP1, TNFAIP8, GGCX, CPM, PDZRN4, MB, HS3ST1, PHF10, RIOX2, CREB1, XDH, NRP2, SLC43A3, IL16, IRGQ, NTN1, PAFAH1B1, TRIB2, VKORC1, R3HDM1, TPST2, HMCES, NKTR, GALK2, CSNK1G3, ITGAL, HLA-DOA, DHX15, RLN1, AKAP13, GNPAT, NUDT3, LAPTM5
Column: mmc1.pdf-258-LYPLA1

Genes (46): ST3GAL2, GATD3, FETUB, ACD, ELAC2, COMMD10, QPRT, GAS7, CST2, ADAMDEC1, LMNA, SON, TERF2IP, CNPY2, SLC35E3, JMJD1C, ZNF200, RIPK2, ACTR1B, POP4, PPIL2, FEV, CNTNAP2, CA8, BABAM2, MAN2A1, RRAGC, LSM6, GMPPA, ZFR, HACD2, MRPL39, IRF4, ADCK2, TTC33, POLE, ABCB11, AKT2, GTF3A, MAGEA6, RAB27A, YBX1, IQCK, ATG10, ZC3H13, NCOA3
Column: mmc1.pdf-259-LOC101929240_SNRNP200

Genes (49): MSR1, PIGO, SNTA1, ENOPH1, TGFB1, CRLF3, ROCK1, ZNF518A, ANAPC15, SYBU, CLEC16A, WAPL, GLP1R, CRABP2, PRR5, MXI1, SFPQ, AGL, DRG2, SIX6, UBTD1, MAPK13, NEMP1, SEC11A, UBE2N, UBE2L3, KIF15, PLEKHA5, MRPS12, DDX3X, FAM32A, UBXN4, UTP3, ZNF609, ST8SIA4, CD300A, PLAGL1, SOX10, HSPB8, ACYP1, MDFI, ENOX2, CCDC7, PIK3CB, PPP6R1, WDR82, FXYD3, HNRNPF, RNF216
Column: mmc1.pdf-260-RGS7

Genes (38): TUBB, B2M, ATF5, AKR1C1, CPT2, TIAM1, MRE11, NME3, HLTF, ALDH4A1, EI24, ENTPD4, CDC42BPA, KCNC3, CAV1, NR5A2, B4GALT2, SMAD7, DNAH2, EIF2B4, TMEM35A, ARPC2, SIRT6, GRIA3, N4BP1, FBXL12, PEBP1, TCF7L2, HBE1, PLPPR1, ELF1, RNF14, COL13A1, PSMD1, SRM, DOCK10, SYF2, HNRNPM
Column: mmc1.pdf-261-DPYD

Genes (44): ISYNA1, SCGN, UTP6, MTM1, ALOX5, DNASE2, KLRG1, METTL13, PHKA2, RREB1, RFK, GLRX, OR10H2, IRF5, ZNF83, SZRD1, ASH1L, TKT, GLYR1, IDUA, GLRX5, PRSS3, INA, PDK3, DLG1, ACAT1, CCKAR, CDKL1, CASP2, SCAF11, GPBP1L1, ZMYND8, FHL3, GALR1, PHF2, OR10H3, GLUD1, STS, TEX28, GALNT7, PLK3, C21orf91, ERCC5, SRGAP3
Column: mmc1.pdf-262-CHD1L

Genes (43): TDP1, ANP32E, ANXA2, UBP1, INHBC, WDR25, CPT1A, LOC728392, RPL37A, SORBS1, NFIB, GNAS, HNF4A, EFCAB14, SNRPA1, MUC5B, LRRFIP1, ENO1, GLA, KIF2C, AIRE, DARS2, HCK, DOCK5, PAPOLG, NUP93, WARS1, FTSJ1, GMEB2, E2F4, CD46, PRODH2, FGF18, BBS1, ASXL1, RFC4, CARS1, CCDC22, DDX19A, RHOQ, PTTG1IP, ANXA7, CEP57
Column: mmc1.pdf-263-RBMS1

Genes (47): YWHAZ, STX16, NREP, IL36G, KCNJ16, RMI1, GAPDH, MARK2, CD55, USP18, CALU, CD320, ADH5, TUBGCP2, FST, SPAST, EFHD1, HBP1, ZBTB24, BMP2K, ACSM3, UBE2N, ZFTRAF1, TUBB, GABRA4, SEMA3E, DBI, PCMTD2, CENPC, SF3B4, NSUN5, NOC3L, SGCD, ERP44, IST1, PIGA, CUL2, SLC5A12, NPY2R, IL26, ULK2, CREB1, PIDD1, NFE2L1, TNIK, OCM2, RECK
Column: mmc1.pdf-264-SH3BGRL

Genes (37): APBA3, WT1, RITA1, ARPP19, TAF1C, AP1G1, SOS2, PTPN18, ARHGAP1, NECTIN1, FOXN3, PRR5, SLC25A37, GSPT1, PSG4, STAMBP, ZNF783, CCPG1, BPNT2, EPM2A, FASTKD3, DHX29, ANXA4, FAF1, RNPEP, NOL8, ACP6, SACM1L, COMMD3, AP2B1, LDHB, GNL3L, DZIP3, MAST4, SOS1, CA12, HLA-DMB
Column: mmc1.pdf-265-POLR2I

Genes (46): CNNM2, NPAS3, CPLX2, METTL4, TNNI2, RAB14, BCAT2, TPM3, TTC9, ARHGAP19, TMEM109, PRKCQ, CX3CL1, KIF2A, NUDT15, LARP1, SOD1, SH3BP2, DDX11, UGT2B28, SMG7, SCN4A, HMGN4, SYNRG, CMTM6, PLA2G15, DCTN4, CDK9, CDC5L, IFFO1, TGM4, RAB36, TRIP4, DGUOK, TBCB, SIDT2, PRKACG, EIF4EBP2, POU2F2, UPF3B, HARS2, DRD2, SLC17A2, WBP11, ART1, GGA1
Column: mmc1.pdf-266-PTPA

Genes (45): SEMA4C, MUC5AC, SCN2B, MINPP1, AIF1, S100A12, COL4A3, CFAP298, TRIOBP, SMAD3, IGFBP7, C1orf105, NUP37, FMR1, PRPF31, PPP2R2A, P2RX5, CLTC, ZNF202, SMAP1, PRPS1, MSX2, ADAM17, ADAMTS1, HADH, GPR17, ICA1, RPH3A, DAZAP2, FGFR2, CYP4F3, TCF7, TMEM100, PSMC2, NKIRAS2, CCDC33, EOGT, MED1, ZSCAN16, SLC28A3, GAP43, COX15, WDR48, PSMD5, CTAG2
Column: mmc1.pdf-267-DXO

Genes (36): NPR2, FASTKD5, PTPRC, PTPN18, ATP6V1D, WDR47, C8orf33, KLK13, TMF1, NAGPA, CDK5RAP1, EMC3, UNC13B, XRCC4, CDR2L, PHF24, RNPS1, EFR3A, CASP10, NAB1, DYNLT1, SNX6, TANK, HADHA, TRIM44, MCCC2, ANK2, ZC3H14, TNPO2, MTSS1, EAPP, NDUFA5, ZNF442, PHACTR2, PDHA1, RTN4
Column: mmc1.pdf-268-MAPK14

Genes (51): NEK9, SERINC3, APBB2, N4BP2L1, UBTF, LGALS8, DENND1A, WNT2B, SLC5A5, NADK, FAM124B, ENO3, B9D1, AFF2, SPON1, PFKL, PIK3R4, SMAD4, CDK14, CFB, ATAD2B, WAC, NLK, PCLO, SMURF1, GTPBP2, PACS2, PLD1, TSPO, ACAA2, MICAL2, REST, ZRSR2, PHF24, UBE2A, SLC35D1, BLZF1, ABL1, EPHB1, APIP, SLC4A3, STX8, NFATC1, EDC3, CNOT1, NT5DC3, PRDM4, ABO, PDE3A, PDE6D, ALDOA
Column: mmc1.pdf-269-GSG1

Genes (38): ASNSD1, RAP1GDS1, CHRM2, GDPD5, ABCF3, COL1A1, PHLDA3, ESRRA, GTF2H5, GM2A, FTL, LARS2, AQP4, VPS13C, HIBCH, DEXI, PRPS1, RALY, SLC22A7, PLXND1, TASOR, CYSLTR2, SEPHS1, UBAP2L, LZTR1, KHSRP, ZDHHC4, INPPL1, PLCD1, NDUFB4, PRPF40A, PLA2G2D, TEX2, SLC38A7, MCFD2, FOLR2, SLC30A3, SLC30A9
Column: mmc1.pdf-270-RAB22A

Genes (47): LANCL1, ATP6V0D1, UIMC1, ARL3, KIDINS220, H3C6, DDX52, RNF4, SPINK4, ALKBH1, MAPK3, ACSBG2, PRELP, SLC39A9, CCHCR1, MSRB1, CD44, NUDCD3, CEACAM4, DOK4, GRIN1, TRA2B, ACTR10, PRDX2, COG2, MLANA, PHF20, MCM4, PTPN2, POLH, ST3GAL1, CTSO, DGLUCY, DICER1, PRELID3B, ROS1, YBX1, CX3CR1, MYCBP2, CDKN2A, EP400, POLB, MLXIPL, WDTC1, SNX3, GPM6B, GRAP
Column: mmc1.pdf-271-FTL

Genes (41): PSMB3, CAP1, MIA3, BMAL1, FUBP3, METAP2, TTF1, ENOX1, KLHL1, KIR2DL2, UPF3A, S100A11, ZNF189, CSNK1G2, CDH20, GFUS, SOX10, UBE2D3, SERBP1, CEACAM7, MRTFB, BACH2, SMAD9, MDH2, SIRPA, CEP162, E2F4, HIVEP3, VPS33B, SEC63, CCNH, SNX27, SUCLA2, SOX15, SGSM2, OXTR, DUSP3, EFNB2, TMEM222, UBN1, METTL25B
Column: mmc1.pdf-272-MYL12B_MYL12_A

Genes (45): ZNF672, MED12, KRTAP5-9, SNAPC3, TOM1L1, TUT4, PLAGL1, SHC1, ITFG1, SLC25A16, FNBP4, ATP5PO, USP33, ZNF232, HFE, CHAT, RNF141, SHOC2, LAMA4, RNF146, MLF1, SREBF1, RGL2, RRAGB, KIR2DL4, DENND6B, POLR2C, VAPB, ERLIN1, AGO4, LUZP1, RELA, GOSR2, EFCAB11, RAP1GDS1, KDM6A, MEAF6, PIAS1, ST6GALNAC4, CCNJL, ANGPTL7, NIN, OR7C1, SPATA6, MYL4
Column: mmc1.pdf-273-PBX2

Genes (45): SNAP23, MFN1, EPHA3, RAB27A, SF3B3, GOLGA7, KDM7A, USP8, ZMAT5, CCDC92, DSPP, WFS1, ELF4, CNMD, PGS1, DHX30, RPS6KB1, SNTB1, DYNC2LI1, LARP6, LYN, EXTL3, RS1, SCLY, PDIA4, RTN4, JUND, RABIF, CSNK1A1, LAMC3, DLX4, BICD1, PRPF6, KCNMB2, TGM3, BTD, LRRC42, PSG3, WNT4, NOS1, ABCC1, ZC3H7A, EVC, AFG3L2, PAK4
Column: mmc1.pdf-274-RALGAPA1_RAL_GAPA1P1

Genes (42): THAP12, ATM, NFE2L1, UBAP2L, POLR2D, ADCY1, TULP2, MRPL40, MVK, TRIM37, HTR1B, SH3BP5, FAM8A1, SLC15A3, TRMO, LITAF, KRIT1, PCNT, YTHDC1, LMX1B, RIOK3, NOP10, ALDH7A1, ZNHIT6, UBE2S, PURA, RPL18, WRAP53, CFHR2, EMP1, SPATA2L, SMN1, DOCK4, HS1BP3, PRG2, SOS2, MRPL13, HTR5A, AGO1, CHRNA10, NAGK, ZNF384
Column: mmc1.pdf-275-PRKAR1A

Genes (46): SLC12A3, CSHL1, EIF2AK1, PLXNB2, PIH1D1, PHF8, HTT, KLHL20, SPPL2B, MAGEA11, BCL2L1, EIPR1, ESR2, NCAPG, PHKB, H2AX, ALDH1L1, CSRP3, PAQR6, IL17RC, SAMD4A, SLC46A3, PPP1R7, CADM3, LARGE1, UBE4B, HNRNPDL, HSP90AA1, GGA3, MSH6, CD44, KCNS1, TARBP2, ERN2, POU2F1, GPR4, RBBP4, MMADHC, MADD, MGST3, ZNF451, GNB1, GAL3ST1, ZBTB18, CACNG4, UCHL3
Column: mmc1.pdf-276-GSTTP1

Genes (49): ZFP30, TBC1D5, ADD3, UBE2M, GET1, ADRB1, USP14, KLK2, MDM2, PCF11, MOB3B, YME1L1, RIDA, CDKN2A, ITPR2, TMED9, USPL1, FOXK2, DDX3X, FOXN3, PSEN1, SSBP1, HLA-DRA, DHRS3, CGA, CNOT4, CRKL, SLITRK3, ZSCAN5A, SNX3, DLAT, SETX, HNRNPH3, PNMA8A, MAN2B1, TOPBP1, LARP4B, GDF7, PLCB3, RLF, NME8, CDC5L, TUBA1C, ACTB, CDKN3, AKAP11, SYNDIG1, CNDP2, ZBTB20
Column: mmc1.pdf-277-TMEM185B

Genes (31): PRMT2, ADRA2B, FCGRT, WDFY3, ACLY, ASF1A, P2RX6, ARF4, RHEB, SYPL1, WBP1L, USP9X, IZUMO4, AKAP13, ELMO1, NPHP4, DNAJB2, AP2S1, TNC, NFS1, GABRA2, NCOA1, PRNP, YIPF6, MUC1, CDK5, PSMB10, DCTN1, RBM42, CATSPERG, HDAC9
Column: mmc1.pdf-278-MAN2C1

Genes (52): EDN3, CREM, LSM2, SEC23B, MAN1A2, MAP3K11, TSC2, DICER1, ADD3, G6PC3, PNOC, LYZ, CYP2C9, CXCR5, LPAR1, GUCY2F, ADORA1, ZNF606, MAT2B, DHRS1, AKT3, DMPK, CHRD, LIPT1, FBXO28, KPNA4, NPM3, PDE7B, NF2, SP100, PTPA, CES2, TBC1D9B, DKK3, WNT11, GPRC5D, NFATC1, CKS2, SCAPER, DUT, LARP4B, ELL3, SIRPA, USP5, MYH3, KAZN, CSHL1, EMC1, ELAVL1, TRAPPC6A, MTF2, SSH3
Column: mmc1.pdf-279-TBXA2R

Genes (45): CAPG, SYDE1, CPN1, SLC16A5, RHOF, ZZEF1, SRI, SERPINC1, EIF2B2, CD81, MALT1, ZNF571, TBPL1, PIP4K2B, ALDH3A2, BIRC5, POLR3G, PKD2, NR1H2, PAFAH1B1, KCNK5, PSG7, GLYR1, MCCC2, N4BP2L1, SPON1, MIER2, ACTA2, HAAO, POM121, HOXB5, ACRV1, ADGRL1, CHRNA9, NOL6, KBTBD4, DDN, AQP6, GTF3C2, ADRB2, PCYT1A, CLK1, TMED10, PPP2R5D, MRPS2
Column: mmc1.pdf-280-ZNF337

Genes (48): LPAR1, TRA2A, ADRA1D, TLK1, TMEM267, PLEKHF2, PGC, CCL8, MIPEP, WNT6, AEBP1, SSR4, NUDC, WDR7, DNMT3B, COPS7A, KLHL22, PDLIM5, PPP1R12A, MON1B, LDOC1, GALNT2, DHX34, PSME3, MAP1LC3C, SVIL, SNUPN, PTGER2, ATP1B1, GIPC2, JUN, TMEM223, FIG4, CANT1, OLFML2A, DOCK6, ATRN, UTY, GORASP1, OAZ2, SMG5, FCN2, FAM171A1, CDC50A, VAMP7, AMPD3, HNRNPH1, CDC42
Column: mmc1.pdf-281-UBR5

Genes (49): RAB7A, LTBP3, HIC2, C11orf24, PIK3CB, RETREG1, TUBA1B, ITSN2, GSTM3, SNX19, SCN11A, STOM, DYRK4, TESC, CAV2, HMOX1, FUZ, CRTAC1, RECQL, NR4A3, ATN1, KIAA0513, RANBP3, LUZP1, RTEL1, MAP1S, ASCL1, UTP25, CADM4, PIK3C2B, ANAPC2, IARS1, OAZ1, ARGLU1, VPS16, TECPR2, AKAP8, HMGB1, SDF2, EIF2AK2, MMP9, LIG3, LZTS1, ADAMTS12, GNG12, CYP2C19, VIPR2, KRT5, LDB3
Column: mmc1.pdf-282-GIT2

Genes (40): PHF7, CHAC1, NLRP1, KPNA1, ARID4A, KCNS3, TIMM17A, FAM107A, RWDD2A, RRP9, ST8SIA2, TRIP12, FGFR2, FABP4, TENT5A, CUL1, ADD1, TNP2, SKP2, VPS13D, ADCK2, CNOT9, KRIT1, HEXA, MAP2K6, EXTL2, CACNG4, SSR1, EXOSC10, PTPN2, MOB1A, ACTR2, DNAJC13, DLGAP4, PRPF4, DNAJA1, MTO1, LRRC41, GPR135, ZNF154
Column: mmc1.pdf-283-DCUN1D1

Genes (37): ATPAF2, TMED9, MEF2D, RBMS2, SMCHD1, RAB8B, CCNF, CLDN14, DHX40, RPS6KA5, TBX6, ADAT1, GTSE1, PLEK, HNRNPA3, CDX2, SLC6A7, PARVB, PPARD, TTLL5, MCF2L, ILF3, ATR, LPL, NKG7, NTN3, KATNBL1, MUC5AC, HSPE1, WDR41, SEMA4F, APOBEC1, PGK1, MREG, TSEN2, DLGAP4, BICRAL
Column: mmc1.pdf-284-AAK1

Genes (50): GNAS, EMP3, PIGB, SKP1, GAPDH, PRKAA1, MED12, GLT8D2, COPS6, OXLD1, ASIP, PDE3A, BGN, CDC37L1, PAXBP1, ZDHHC7, ARHGAP25, SYDE1, KLRD1, SON, SMAD3, TLX2, CYB561D2, HK2, FUBP1, PCNX2, MOCOS, SURF1, KCNN1, RCN2, EML4, EFL1, TRIM62, REEP4, FUT6, PEBP1, TBL1Y, CDCA8, GRIN1, MRPL28, KBTBD2, SNRPA, HTRA2, PRPF38B, CCR2, SUZ12, XRCC5, ZNF106, NTRK1, EPS15L1
Column: mmc1.pdf-285-OGFR

Genes (45): FBXO5, MRPL22, PDE4DIP, PRUNE1, DND1, RHO, BRAP, SNAPC4, FOXJ3, CHCHD7, HDAC6, PAFAH1B1, SLC11A2, VANGL1, P2RX4, ENPP2, MORF4L1, ALDOB, HTR6, RORA, SNRK, KRT85, C1QB, NSG1, ZNF385D, STAU1, FEM1C, NAA16, ZIC1, RAPGEF2, SCML1, TMEM259, PLA2G2A, SNX3, AMOT, FOXA2, MIEF1, MYL4, PLEKHA5, SH3BP2, ATF6, PAX8, CST8, RBM12B, HMGXB4
Column: mmc1.pdf-286-Unnamed_0

Genes (49): FLII, VPS26C, CHD2, RBFOX2, HGFAC, AMT, SLC26A1, NDUFAF1, PDE6G, MAPK9, ITGB3, EP400, ACTB, CBR4, TSN, RFPL3, SARDH, RHOQ, MTCH2, VPS13C, MBD3, ACKR5, TIAL1, TNFAIP2, DOP1B, RPS28, VDAC1, BAHCC1, RPL23A, LPIN1, GAS1, SLC43A3, EPHB4, GREM1, PLA2G4A, LZTS1, UBE2D3, EIF5, CHST5, NDUFA6, UST, PGAM2, PKP4, VRK3, UPF3A, SENP6, MMP15, HFE, KIDINS220
Column: mmc1.pdf-287-TOR1AIP1

Genes (43): RHOA, ZC3H4, NRBF2, GSK3A, SLC5A6, ZSWIM8, RBCK1, ALDH1A2, THTPA, MMP24OS, MICU1, SLC35A2, PDE8B, KCNH6, HMGXB3, ACO2, HYI, RAD17, TUBG1, PSAP, STK39, ETAA1, RCN2, BCORL1, PARVB, KIFC1, HSPA12A, HLA-C, FANCA, RNF10, MYL6, DIS3, TOM1, MGAT3, NHERF1, DBR1, CRYZL1, FCGR3B, GLYAT, SOX13, DCP2, DGCR2, SETX
Column: mmc1.pdf-288-PRR36

Genes (52): TNMD, PDE6A, AZI2, TKFC, RAD21, TM2D1, HNRNPA0, STK26, WDCP, ZFYVE9, PCK2, PPP4R1, GMPS, KIFBP, TFAP4, FUT6, COL16A1, ZNF274, MAN1A2, AGTPBP1, WNT5A, PRKCH, ANXA5, CCDC85C, CLPTM1, TRNAU1AP, NCAPH, SFTPB, BZW2, USP25, GGA2, ARMC1, SMG9, DPYSL3, PFKM, ZEB2, FOXJ3, PCBP1, LITAF, RNF11, RPP40, KATNA1, RUFY2, THAP11, PRKAR2A, CETP, ITPKA, ZP2, MBNL1, PTPN9, LARGE1, RHOG
Column: mmc1.pdf-289-CDC27

Genes (44): ADPGK, OLFM1, MRPL19, CKAP4, CCNE1, NELFB, GPX5, GAL, NCOA4, LMNA, THOC2, ACTN4, SERBP1, EXOC7, ATP2A3, GM2A, WARS1, MPRIP, CRTC3, PPP2CA, TMEM80, PDGFB, NEK1, H1-10, CAMLG, ZFX, CREBBP, UNC93B1, OSBP, VPS13D, SLCO2B1, TMOD1, DFFA, AFF4, PUM1, CORIN, LGALS8, TAF6L, SMARCD1, GMFB, RAP1B, SMARCC1, SCAPER, CLCN7
Column: mmc1.pdf-290-GAR1

Genes (40): SENP2, TTLL7, UCHL5, HLA-C, SH3TC2, GSTA4, CHPT1, ADAMTSL2, NFYC, SF3B1, GLOD4, MICALL2, IFRD2, CABP1, SLC17A7, HLA-A, SPAG6, FTSJ1, NPIPB15, APBB2, LRRC3, AKAP1, SIK3, WSB1, KRT32, MTMR9, RETREG1, RPLP2, TIA1, SCNN1A, LIMK2, WAS, KCNQ1, PTGIR, TIGD6, CLN6, TTK, TOX, TSR1, ZNF688
Column: mmc1.pdf-291-MAK16

Genes (34): EI24, DRC11, ADD1, GLUD1, PPP1R12A, DEF6, CX3CL1, PTK2, DXO, AP2M1, LYRM4, ARID4B, ARHGAP1, MYCBP2, SLC12A5, CXCL13, ESR1, MRPL34, MYOC, TNIP2, RPS6KC1, SCMH1, ALDOA, FGF18, PDCD2, ETV1, DNAJC10, ZNF646, TOX4, RIOX2, NIPSNAP1, MED16, MATN4, KAT6A
Column: mmc1.pdf-292-LOC102724993_LOC101930075_NPIPA8_NPIP_A7_NPIPA5_N_PIPA2_NPIPA3_PKD1P1_NPIPA_1

Genes (40): CARF, N4BP2L2, SMAD4, ARAP1, EGFR, CADM3, HELLS, DOHH, PSMG1, WIPF2, PSMA2, INTS1, MAPK11, HLA-DMA, HEXA, SLC66A1, PDLIM2, FGFR2, SFI1, KIR2DL4, FETUB, PGGT1B, KCTD2, NFRKB, CYP2J2, PTPN4, ZNF79, NPTXR, UROS, PCIF1, EXD3, ARHGEF5, ATP2A2, SLC38A12, EEA1, ZFTRAF1, ZC3HAV1, WIPI1, PIGG, CTRB2
Column: mmc1.pdf-293-IQCE

Genes (51): SMPDL3B, ZNF331, RPS6KA2, CSNK1G2, ZCCHC10, IKBKG, NPFF, MKRN1, CDC25B, CSNK2A1, PYROXD1, KCNMA1, GNS, SEZ6L, CASP2, ATP10D, SEC23B, KLHL18, WWP2, AP2A2, NUP188, EVPL, RNFT1, CDC5L, OIP5, PPM1B, PUM1, TTYH1, UBXN7, PCBP3, PRKAR2A, SCYL3, DYNC1LI2, CREM, NHP2, ENPP2, HLA-C, HPCA, CTBS, ADAM20, PPME1, MASP2, PTCD2, PTP4A1, CLINT1, ILRUN, FXYD5, FOLR1, RAD1, RNASEL, NAT2
Column: mmc1.pdf-294-POGLUT1

Genes (46): FXR1, WAPL, ARF4, AKAP13, TBCB, PHTF2, ACTN2, ZSCAN32, GPR4, MBP, NIT2, PPRC1, HSPB6, PSMA1, OPLAH, SRC, PDCD6, DLGAP4, RHD, CD46, PDK4, PAFAH1B1, UBAC1, PRIM2, SS18, LINS1, HFE, MSMB, SIRT4, NBAS, INPP5A, CTSS, MYO1B, ITGB3BP, TSPAN31, QSER1, MYO15A, CSNK1A1, H2BC12, HSD17B6, ZDHHC14, VPS9D1, AUNIP, CLDN18, ACTR2, JARID2
Column: mmc1.pdf-295-OGFOD1

Genes (43): PRDX1, EHBP1L1, S100PBP, CEP68, TBX2, LILRB4, COMMD9, SGSM3, MCF2, RRAD, KARS1, CRYBA4, SPOP, STRN3, IGFBP4, ACTC1, HLA-A, NSD2, RTF1, PITX3, CDK1, GATAD2A, TIA1, GATD3, NUP160, EPB41L4B, RNGTT, LSAMP, ZXDB, URB2, WNK1, RAB1B, ALOX5, UPB1, GPATCH2, PSMA2, EHHADH, AAK1, SYNGR1, SBF1, MID2, CYRIA, MAPKAPK3
Column: mmc1.pdf-296-APOOL

Paper: PMC11732233 (part 4 of 6)
